Paper: PMC10242075
Source: Rummagene, which extracts columns of genes from supplementary tables. Genes are given as human symbols even where the study used another organism, and not in the table's order.

Column: Table1.docx-0-Gene_Symbol
Genes (313): ABCA2, ABCB7, ABCC11, ABCD1, ABCG8, ACADSB, ACOX1, ADAMTS5, ADCY10, ADGRG6, ADIPOQ, AFP, AK2, ALAS2, ALDH3A2, ALDH4A1, ALDH5A1, ALS2, ANXA5, AP5Z1, APOA5, ARFGEF2, ARHGEF10, ARID2, ART4, ASB10, ASPM, ASPN, ATAD3A, ATM, ATN1, ATP2B2, ATP6V1B2, ATP7B, ATRX, ATXN1, B3GALT6, B3GLCT, BCKDK, BCL11B, BCS1L, BEST1, BMP2, BMPR1B, BNC2, BRCA1, BRDT, BTD, C3, CACNA1H, CARD11, CCDC174, CDCA7, CDH23, CDK13, CENPT, CEP135, CFAP69, CFAP91, CFTR, CHD4, CILP, CKAP2L, CLMP, CLTCL1, CNGB3, CNNM2, COG1, COL13A1, COL6A6, COL7A1, COL9A1, COL9A3, CP, CPAP, CPT1A, CR1, CR2, CRLF1, CRYBB1, CSH1, CTDP1, CTSC, CXCR1, CYP2A6, DCAF17, DDX11, DLG2, DNAH1, DNAH17, DNAH5, DNAI1, DNAJB11, DNMT3B, DRC1, DRD4, EBF3, EDNRB, EHHADH, EPB41, EPHX1, ESPN, ETFDH, EVC2, EXT1, FANCG, FAT2, FBN1, FECH, FH, FHOD3, FLG, FLNB, FOXE3, FRAS1, FUT8, GDF11, GJB3, GLCCI1, GSX2, GUCY2C, GZF1, HHAT, HLA-C, HLA-DQB1, HLA-DRB1, HOXD12, HOXD13, HPS3, HR, IARS2, IL17RD, INPP5E, IRF2BP2, IRF7, IRF8, ITPR3, JAG1, KCNN4, KCNQ4, KCNT1, KCNV2, KDM4B, KIF14, KL, KMT2C, KRT5, KRT83, LAMA2, LAMA5, LAMC1, LARS2, LIFR, LMX1A, LRP2, LRP5, LRRK2, LTBP1, LYL1, MADD, MAN2B1, MC1R, MCPH1, MEIS2, MFHAS1, MMP2, MNX1, MPDZ, MRPS22, MSH2, MSR1, MTHFR, MUC5B, MYO15A, MYO1F, MYO9A, NBEA, NCOA6, NDUFA2, NF1, NFIA, NID2, NIPBL, NKAP, NLRP1, NLRP5, NOBOX, NPC1, NPHP4, NR0B2, NSUN3, OBSL1, OCA2, ODC1, OTOA, OTOF, P4HA2, PALB2, PAPPA2, PCBD1, PCDH15, PDZD7, PHYH, PIEZO2, PIK3R2, PIK3R5, PKD1, PKHD1, PLEC, PMPCA, PNLIP, POLR1A, POU4F3, PPT1, PRDM12, PRIMPOL, PRKAG2, PRKDC, PRKN, PRM1, PRR12, PRSS1, PSTPIP1, PTS, QARS1, RARA, RARS1, RBM28, RFXANK, RLIM, RNF213, ROBO3, RP1L1, RPE65, RPGR, RUNX2, RYR1, SASH1, SBF1, SCARF2, SCN5A, SCNN1G, SDC3, SDHA, SEC23A, SEC63, SH3GL1, SHANK2, SKI, SKIC3, SLC36A2, SLC46A1, SLC4A1, SLC6A5, SLC7A14, SLC7A9, SLC9A8, SMN1, SMOC1, SOHLH1, SOX18, SPG11, SRP54, STAT2, STK11, STRA6, STRC, SUGCT, SYNE1, SYNE2, SYNGAP1, TANC2, TBCD, TBL1X, TBX1, TCF7L2, TCIRG1, TELO2, TENM4, TEX15, TG, TNFRSF13B, TRMT10A, TTBK2, TTN, TUBB3, TUBB8, TUBGCP2, UBE3B, UBTF, UGT1A1, UGT1A10, UGT1A3, UGT1A4, UGT1A5, UGT1A6, UGT1A7, UGT1A8, UGT1A9, UNC93B1, UPF3B, USP7, VCP, VPS16, VWF, WDR1, WDR26, WNK3, WNT10A, ZC3H14, ZNF142, ZP2, ZPR1
